Gene lists read by software from the paper's tables and supplementary files (Rummagene). Names were converted to human gene symbols, whatever the organism studied; row order is not kept.

Genes (223): STAM2 CLDN5 MAP3K1 DUSP1 EPHA4 JUP COL6A1 DSP IFNGR1 RPL27A RBL1 DUSP6 TRAF2 ITGA3 DYNLL1 CTNNB1 GNB2 H2BC3 SKP2 SPTAN1 NCK1 MEF2C FOS DSG2 MAPKAPK3 RRM2 TLN1 MYO9B PLEC CLASP2 PPP1R12A RPS12 NFKB1 IRAK4 RPS27A PPIA PIK3R1 MYL9 CDC7 NUP98 SFPQ IL2RB FGG GINS3 MFAP3 BMP1 COL4A1 RPS5 CENPU ITGA6 RPL19 RPS10 PML ACTR2 NEDD4 OAS2 TLR1 DCN MAPK11 TGFBR2 MCM6 CAP1 NEK6 CLASP1 RPL41 IL1R1 ITGA2 CLDN4 CEP78 COL4A5 CAPN2 FGB STX1A HGF RASAL2 IL20RB UBE2C IQGAP1 CASK HAUS6 CAPN1 H2AX SIKE1 CENPA NUP210 STAT1 DNA2 TRIM35 GMIP KPNB1 PCOLCE CD2AP B2M ABCC4 RPL21 SMC1A RPS9 PRKACB RASA4 SKA2 STAT3 MCM5 VCL PDGFA LAMB3 PPP2R5D ITGA7 FCER1G DYNC1H1 DUSP3 ARHGAP17 DYRK1A ANGPT2 RHOA EIF4B IRAK3 CDON PRKCG LAMB1 GFRA2 HSPG2 PLEKHG2 PRKAR1A TIMP1 PRKCI RAD50 IRF1 PDGFB ARAP1 FGA KIF2A PSME1 H2AC4 IRF4 VCAM1 CRK PRKCD GAB2 SPCS3 NDC1 NCOR2 PDGFRB RPL22 COL5A2 COLGALT1 MYD88 NRG1 ANAPC1 DAAM1 MAPKAPK2 SEH1L GNB4 ISG15 PDGFRA SYK MEF2A CYBB RCC2 AGRN COL6A2 FAM3C IER3 RFC3 PRKAB2 SKI ACTN1 ADAM17 TNIP2 KIF20A CKAP5 SHC1 NUP214 DUSP8 RHOG CSNK1E EP300 TIRAP TYROBP IRF9 NDE1 UNC5B TAB2 COL8A1 JAK1 ESCO2 IFNAR2 COL3A1 CD180 PSMB9 EIF3C VAV3 VRK1 CACNB3 PRKCB KNTC1 MAPK3 NGF FRS2 BORA NFKBIA COL4A2 HAUS5 SPTBN1 ANAPC5 NET1 PIK3R3 VWF MAPRE1 DNM1 PABPC1 JAK3 ELMO2 ANAPC4 RPL23 RPL28 SERPING1 RPL37A RIPK2 RPL23A PFN1 SCAI PRIM2 RPS6
Column: Table1.xlsx-Table_S3-Unnamed_30
Caption: Click here for additional data file

Genes (204): IER3 NUP93 DYNLL1 SIKE1 COL6A3 COL6A1 FGG NGF NDE1 VIM GNB1 RANGAP1 STAT3 CNKSR2 BORA DNA2 NRG1 TRAF2 LY86 BEX3 CCNA2 CDCA5 PDGFRB IFNAR1 CLDN4 HAUS6 RASAL3 NCAPH NFKB1 RPS9 CFTR TIMP2 JAK3 ADAM10 EMD TFDP1 JAK1 GAB2 RPS5 TIRAP RASA3 LOX COL4A6 FOS PSME1 RPS12 RPL29 COL8A1 PIK3R3 PRKAR1A SRC MYO10 HAUS5 CLDN3 LAMB1 VWF RPL23A AGRN MAPKAPK2 H2AC4 TNIP2 EIF3A RPL27A LAMB3 IQGAP1 ABCC4 CCNB2 TAOK1 DUSP6 RIPK3 RPL37A MNAT1 ACTN1 MEF2A CKAP5 RHOC DBF4 DCN PDGFA MAPK11 COL4A2 ARAP1 CYBB EPHA3 IFNGR1 NCOR2 EIF4B NUP153 IRF4 FN1 TYROBP PPP2R5D RPL23 RCC2 TRIM14 TRIM56 FRS2 PLK1 CDK6 MYL9 ITGA9 FGB EIF3F ANAPC2 UBA52 HSPG2 RIGI ARHGEF17 CDK9 LIG1 PFN1 KIF2A ARPC5 KIF23 CASK FKBP1A ARHGEF7 GINS4 PSMB8 NFKBIA DUSP7 ADAM17 RHOA PCOLCE RPL28 PCNA VCL CEP152 GFRA2 DNM2 H2BC3 MAD1L1 MRE11 RIPK2 PDGFB SHC1 CSNK1E NUP98 ANAPC4 LUM PPP2R5B CSF2RA MMP2 TLN1 JUN CSNK1D NCK1 EPHA2 MYD88 PRKCD CD180 ITGA4 TRIM62 COL1A2 EBI3 PRKCI MFAP2 VAV1 MEF2C IRF1 RPL22 ZFPM1 NUP210 YWHAH RPL41 CTSD PRKCG SPTBN2 PRKAR1B PRKACB ITGA1 CAP1 TRIM21 RPS6 GSN IRF2 CLDN5 ODF2 FGA ANAPC5 ITPR3 PPP1CA TIMP1 IRAK4 RPA2 SYK OFD1 SIRPA MAPKAPK3 CREB1 OAS2 STARD13 GRB2 NFKB2 GNB4 MCM2 BIRC2 ITGA7 CD48 EIF2AK2 COL5A2 CDK4 OCRL RASAL2
Column: Table1.xlsx-Table_S3-Unnamed_31
Caption: Click here for additional data file

Genes (205): TGFB2 SPTAN1 CDH11 HAUS5 RPSA CLDN4 COL5A1 IFI27 DNM2 SSR2 RPL41 RPS6 SPP1 PPP2R5C BEX3 MAPKAPK2 EIF3A KIF20A LOX NDE1 COL4A6 PSME1 DUSP7 KIF21B HAUS2 RPS5 TLN1 CDK2 CKAP5 ITPR3 RBL1 MAPK11 NUP155 PDGFA IRF4 NUP153 AGRN CDCA5 RHOG JUN MAPKAPK3 IRF9 RASGRP4 BTC TRAF2 INCENP RASAL2 ARHGEF12 TAB2 GINS4 IRAK3 ITGA2 TLR1 ARHGAP15 PIK3R1 ZFPM2 JUP SDC1 RPA2 ITGA3 RCC2 CDC7 PIK3R3 ARHGAP45 FOS EPHA2 RPS12 NUP98 CCNA2 GRB2 NFKBIA RPL37A ITGA5 PRKCB YWHAG RPL19 PRKCH CASK CLDN3 MAD1L1 ARHGEF17 EIF4E2 CSF2RA SKI MMP2 FGA HAUS4 KPNA3 PDGFRA HSPG2 PLK4 RPL22 DUSP5 MIS12 ATP1B3 MCM2 COL4A5 IL17RD VRK1 ANAPC1 ARHGEF4 TLR3 APAF1 NRG1 DUSP3 ANAPC5 RIGI COL5A2 DYNLL1 STAT1 MAPRE1 UBA52 CDK9 COL4A2 PRKCD EPHA4 JAK3 NUP93 CFTR MRTFA COL1A1 PRKCG TYROBP PARVA TFDP1 DOK1 FGG ACTN4 KSR1 PFN1 JAK1 HGF VAV1 SHC1 BTK PRKAR1A EPHA7 DNA2 RIPK2 CTSB TRAF3 RHOD MLKL PSMB9 CDK4 GAB2 WAS LAMB1 TLR9 PDGFRB LYN IRF2 MCM6 RHOA IRF1 TNIP2 ITGA9 MEF2A PLEC NFKB1 CSNK1E EZR DUSP6 SEH1L APBB1IP RPL21 RASA1 GBP7 KIF2C NUP160 POLA1 PPP2R5D NFKB2 ITGA7 RASAL3 PLK1 EVL ADAM17 NGF VAV3 NUP210 CTSD IRAK4 CNKSR2 IFNGR2 MAX TIRAP KPNB1 PPP2CB MEF2C NCOR2 COL6A3 NCK1 CSNK1D RPL29 RPL23 RPL27A NDC80 MYO10 PDGFB IRF7 FGB BMP1 GNB5 VAV2
Column: Table1.xlsx-Table_S3-Unnamed_32
Caption: Click here for additional data file

Genes (202): CENPA NCK1 PFN1 HAUS4 UNC5B RHOC IL17RD CDK1 VCL PXN LIG1 GATA6 PCOLCE FOS ITGA1 PRKCH CCNA2 NRG1 PLD4 TYMS VRK1 RBFOX2 EZR TLN1 IRAK3 VWF TMX3 CAV1 SIKE1 CSNK1D GAB2 TGFB1 MYL9 PRKCG IRF8 ESCO2 PIK3R3 PDS5B MIS12 IRF7 MYD88 MAPK11 TLR5 ACTR3 CDH11 DUSP7 STX1A RASA1 RIPK3 APAF1 LOX IL20RB SELP RHOB CAPN1 VAV1 CDK6 DYNC1H1 BTC ITPR3 FN1 PLEKHG2 FGG EIF3F COL4A6 SDC1 CSF2RA FGR PDGFRB CTSB TGFB2 ARHGEF7 CAST TNFRSF10B DUSP6 AURKB CSNK1E AGRN BTK IFNGR2 VAV3 MAPKAPK2 KPNB1 DNM1 CCNB1 PDGFB ADAMTS9 SKI CDK2 PPP2R5D EIF3C KLC1 TLR9 FKBP1A CNKSR2 MAPRE1 IRF1 APBB1IP PSME1 RPS5 MEF2C DUSP5 RPL19 GNB5 LIMK1 GBP7 TYROBP SMC1A ITGA9 RPL29 DSG2 ARHGAP45 CLDN4 RPL23 HSPG2 FAM3C SEH1L PLCB2 COL3A1 SPTAN1 PLK1 ARHGEF4 TLR1 NUP210 DUSP8 PIK3R1 PPP2R5C IQGAP1 CDK9 CLDN5 CENPE PRKAR1A KIF2A CD44 DYNLL1 RPL22 PDGFRA PDGFA EIF5B PLXNB1 COL4A1 RPL23A PABPC1 TMPO FGB ANAPC2 COL8A1 RPS6 IRAK4 FRS2 COL5A1 UBA52 BIRC2 SFPQ NGF IRF2 ITGA6 NFKBIA RPS9 TAB2 POLA2 RASAL3 NFKB1 GUCY1A1 KIF20A JAK1 IER3 NUP93 FBN1 ZFPM1 CLDN3 COL4A5 MAPKAPK3 PSMB8 CPAP NUP98 TNIP2 TFDP1 TLR8 RHOA KIF2C CDC25B RASGRP4 RASA3 CDC7 PRKCD CD47 CYBB ISG15 COL4A2 PRIM2 RPL13A PPIA PRKAB2 RAP1B CLDN19 CDCA5 TIAM1 TJP2 RIGI RPL37A ACTN1
Column: Table1.xlsx-Table_S3-Unnamed_33
Caption: Click here for additional data file

Genes (199): RPS6 ITGA9 HAUS4 IER3 IRF8 NUP210 SKA2 SIKE1 MYD88 CDK2 PRKAR1A RHOA PIK3R3 FGG POLA1 MCM2 PABPC1 TIRAP MAPKAPK3 ITGA6 CKAP5 PECAM1 ACTN4 TFDP1 DUSP7 FGA PMF1 RPL41 VCL PRKCD FGB ARHGAP29 SPCS3 RIPK3 PDGFRA PSMB9 NUP160 DBF4 HCK PPP2R5C SP1 EZR SHC1 TNFRSF10B NUP205 IRF7 MAPK11 IL2RA PARVA HGF EIF5B RBL1 NDC1 ESPL1 TYK2 KIF18A SDC1 COL6A2 TGFB3 RPS5 PRKCG NRG1 GUCY1A2 TIMP1 PFN1 EIF3F PLEC COL6A3 CLDN4 IFI27 PDGFA NUP98 CCNA2 AGRN CEBPB IFNGR1 EIF3A FKBP1A LCP2 KLC1 RPL28 PRKACB PSMB10 COL8A1 TGFB1 ARPC4 BTC LIMK1 RASAL2 RAP1B EVL PSME1 PRKAB1 FGF18 APBB1IP RASA1 PELI1 LOX CAST NUP93 DYNLL1 TXNIP IL17RD DUSP8 IRAK4 TRIM14 DSG2 CNKSR2 TUBGCP3 FOS EBI3 PDGFRB COL4A1 TRIM56 GAS6 CLDN3 ACTR2 SKI CLDN15 MAPKAPK2 DSN1 TLR9 NFKB2 PPP1R12A RASA3 RBFOX2 ELMO1 YWHAH DNM1 MYL12B AGO4 CDK1 SLC7A5 RPS9 FN1 ANAPC1 COL1A2 RIPK2 CAP1 RASGRP4 RPL13A NFKB1 DNM2 TRIM35 PCNA SMC1A JAK1 COL4A5 MMP7 TLR7 GATA6 CTSB ZWINT DOK1 HAUS6 PTPN2 PRKCI CFD ARHGEF17 RPL22 VAV1 MAPRE1 CSF2RA GFRA2 RPL29 ANAPC4 OCRL PRKCB ARHGEF2 IRF2 VAV2 IQGAP1 RHNO1 PLCB2 RNF125 DUSP6 RPSA TRAF3 SOCS3 COL4A6 CSNK1D UBA52 DUSP5 NET1 MYL9 ADAM17 PSMB8 PIK3R1 CDK4 POM121 PDGFB PTPN6 ETF1 STAT1 HSPG2 ITPR3 TNIP2 EPHA7 MIS12
Column: Table1.xlsx-Table_S3-Unnamed_34
Caption: Click here for additional data file

Genes (193): RASA1 POLA2 PPP2CB EPHA3 MAPKAPK2 ANAPC10 FN1 MAD1L1 PXN NDC80 IFI27 MMP7 RHOG PIK3R1 IRF8 TNFRSF10B CLDN3 IRF7 PSMB8 COL5A1 PPP2R5B PRKCG PELI1 CAST JAK1 RNF125 RPSA COL6A3 INCENP DNM3 COL4A2 VCL IQGAP3 ANAPC2 PSME1 MYO1C NEDD4 PTPN6 RASA3 HAUS6 IFNAR2 NUP98 ARPC4 NUP214 BTK IL17RD BEX3 IL1R1 CFD APBB1IP RASGRP4 ITGA6 MAX ACTN1 RPS9 SSR2 RPL23 SRGN RPL13A DDR2 PPIA DYNLL1 CTSD NFKB2 RPS6 NFKB1 PRKAB1 PSMB10 AJUBA RASAL2 TJP2 COL7A1 PDGFB UNC5B RPL29 RPL37A PDGFRB RBL1 NFKBIA RHOB CDH11 NET1 INPP5D MID1 SLC7A6 MYO9B IQGAP1 CCNB2 DNM2 CSF2RA MEF2C PSMB9 TFDP1 TRAF3 HAUS5 MAPRE1 CPAP ARHGAP22 MYL9 TLR8 POM121 DUSP7 TRIM14 OCRL SFPQ PDGFRA TIAM1 ITGA11 ANG PPP1R12A DNA2 MYD88 CREB1 FGG ADAM17 RIGI ITPR3 PPP2R5C DUSP6 IL2RB ANAPC1 DSG2 TAB2 CDK4 COL8A1 COL4A1 DUSP8 SERPING1 DUSP5 VAV2 EIF3F DUSP2 RASA4 VAV1 NCAPG TLR9 RAP1B PIK3R3 TLN1 COL6A2 RASAL3 KLC1 TMX3 RPL27A FGB AGRN PABPC1 CSNK1E RAD21 GNB5 TIRAP RPL41 ATP1B3 PRKCH CDK2 AGO1 EIF2AK2 GFRA2 BMP1 CENPA LAMB3 MAPKAPK3 CDK6 SSR3 ELMO1 PDGFA VRK1 UBA52 FOS SOCS3 EIF3C EIF3A TLR4 FGA EIF4EBP1 STAG1 FKBP1A CDC25B TPX2 NF1 PRKCD MCM3 CCNA2 PRKCB BORA PPP2R5D PRIM2 CSNK1D MAPK11 XAF1 PARVB NUP93 SET
Column: Table1.xlsx-Table_S3-Unnamed_35
Caption: Click here for additional data file

Genes (195): CEBPB FGB RASAL2 COL4A1 NUP153 ARPC5 RAD50 TJP1 RPL29 VCL GRB2 TIRAP CFTR KPNB1 MAPK11 OAS2 PSME1 PLD3 NFKB2 DUSP6 DAAM1 POLA1 RPL22 EIF4EBP1 CNKSR2 TNIP2 PFN1 MYL12B CD47 NRG1 MMP2 ADAM15 IRF9 DSG2 RASA1 NFKBIA RPL37A ODF2 PECAM1 CFB L1CAM VAV2 RASAL3 PIK3R1 AJUBA ARHGAP45 MAPKAPK3 EEF1G MAPKAPK2 CLDN5 ARPC2 IL2RA HAUS6 PDGFA TLR8 DOCK1 FGF18 DUSP8 DDR2 MYD88 IRF1 PSMB8 SMC1A NUP160 CCNA2 RPS5 TXNIP PPP1R12B CDCA5 ACTN4 RASGRP4 CDH11 PPP1R12A GUCY1A1 NCKAP1L VAV3 GBP7 NUP54 MMP7 MRTFA RAP1B DYNLL1 PCNA CSNK1E TRIM35 HAUS5 KIF20A RBL1 TLN1 EIF3A TLR5 CENPE BUB3 CPAP RASA4 XAF1 ITPR3 EPHA2 INPP5D PML PRKCD CXADR RASA3 AGRN TLR7 IL17RD TFDP1 PDGFB ITGA6 RPL41 PDGFRA FGA PPP2CB DUSP5 SHC1 NUP93 CTTN RPL23A DUSP7 NFKB1 CTNNB1 LCP2 CLDN19 RHOB FOS COL8A1 ESPL1 RPS27 FRS2 CENPF DSN1 COL4A5 IQGAP1 DUSP2 RNF2 EIF3C PRIM1 COL5A2 RPL27 PRKAR1A RPL13A TNFRSF10B PRKCH TLR4 PIK3R6 PTPN6 TRIM14 RHOA PCDH7 RBFOX2 TLR1 ANAPC1 GNB2 COL4A2 CDK1 HSPG2 PLEC PRKCG IQGAP3 RPL23 UBA52 MYO9B PMF1 ARHGEF9 CDK4 SP1 IRF8 IFNGR2 CSNK1D CSF2RA WEE1 TGFB3 ANAPC2 ANAPC4 CCNB1 FGG ADAMTS9 IL6ST COL6A3 IRF7 SET CD44 TIAM1 PDS5B COL6A1 BTK CDC25B GATA6 PRKAB1 NF1 MCM4 VAV1 SPTBN1 PIK3R3 RPSA
Column: Table1.xlsx-Table_S3-Unnamed_36
Caption: Click here for additional data file

Genes (193): PSME1 HBEGF CALM1 GFRA2 IL2RB RPSA NGF DUSP7 RAD21 VCL DUSP5 CSF2RA ITGA7 TNIP2 POLA2 BIRC2 SERPING1 DUSP6 PMF1 ABI1 RBFOX2 H2AX CENPH IRF9 LYN PIK3R1 TJP1 NCSTN STX1A TRIM14 DUSP1 CRK NFKB2 CENPE SEMA7A PIP5K1A CSNK1E ANAPC2 MYD88 RASAL3 CLDN19 UBA52 RHOJ PIK3R3 FGG SRGAP2 CKAP5 NFKBIA MAPKAPK2 IRF7 KIF18A RAP1B RHOB TIAM1 IQGAP1 PRKCB RPS29 RPS5 NFKB1 FN1 TMX3 TLR9 CTNNB1 PPP2R5D PABPC1 EZR PDGFA CREB1 RPL23 ABCC4 DNM1 NUP160 CDCA5 PLD2 PSMB8 CLDN4 RPL37A SELPLG IRF4 ANAPC10 TIRAP MAPRE1 RPL26 CLASP1 MCM5 COL4A5 SELP CDK2 ANAPC5 ARPC5 RASA4 PRKCD PDGFB DUSP8 GNB1 ISG15 DDR2 RPS6 TXNIP PSMB9 BTK MCM3 POLA1 TLR4 OAS2 DYNLL1 ARAP1 CCNB1 ADAM8 SPTBN1 PFN1 TLR7 DUSP2 RELA AURKB PDGFRB PRKAR1A HAUS5 XAF1 DKC1 ITGA11 TUBGCP3 ESCO2 HSPG2 ORC6 LAMB3 ITGA6 ARHGAP29 PRKAB1 TFDP1 SPTBN2 NUP210 CTSB VAV2 LIN9 SKAP2 GUCY1A2 IRF2 HOXB3 IFNAR1 MAX PIK3R6 PTPN6 RASAL2 NCAPG CDK6 CDK1 CNKSR2 RASA3 VAV3 SP1 PDGFRA RASA1 PLEC ITPR3 MAGED1 EIF3C GNB2 MAPK11 ANAPC4 CFH EIF3A NDE1 ACTN1 MAPKAPK3 KRAS APBB1IP MEF2C AJUBA PRLR MYL12B KIF2A PIK3R5 TAB2 COL5A2 NUP98 COL4A2 RPL22 RPL10 ADAM10 GRB2 PELI1 RASGRP4 LOX MAD1L1 SEH1L INCENP P4HA2 FGA RPL23A KPNB1 PECAM1 VAV1
Column: Table1.xlsx-Table_S3-Unnamed_37
Caption: Click here for additional data file

Genes (185): ITGA6 DDOST CLDN3 CSNK1E PSME1 PIK3R1 DNM2 NUP93 ARHGAP15 HCK CSF2RA PROCR POM121 TAB2 CENPA IL6ST VAV1 MIS12 TLR8 LCP2 CD151 IRF7 APBB1IP HOXB2 RNF2 CKAP5 TLN1 ITPR3 CDC42 CLASP2 IQGAP1 FGG DHX9 SP1 RPSA LMNA MAP3K11 COL4A1 CCNE1 FZR1 CAMK2D PLEC NFKB1 MAPKAPK2 CRK DUSP2 LAMB1 IRF8 MYL9 POLA2 ACTN1 RASA4 HBEGF IFNGR1 PSMB10 RPS29 SPTBN1 BTK NFKB2 OCRL KPNB1 VEGFC MAPK11 SSR3 PECAM1 RASA3 TLR3 DBF4 ARHGEF9 PSMB8 NCKAP1L NUP160 CDK2 RASGRP4 RPL27A IL2RA H2BC3 VAV2 RASAL3 RASA1 RPL27 ANAPC4 CDCA5 LYN MAPKAPK3 MYH10 NUP205 DUSP6 NET1 MNAT1 DUSP1 MCM4 NCAPG RRAS SKA2 GAB2 RPL12 PDGFRB ANAPC1 CNKSR2 ARHGEF4 CTNNB1 AGAP2 RAP1B PIK3R3 RPS6 CAST ANAPC5 AJUBA PRKCH IRF4 GNB4 PIK3R5 RASAL2 MAPRE1 FGB CD48 ELMO1 MAD1L1 KIF18A ARHGAP26 FN1 PCDH7 TLR4 TYMS PMF1 GFRA2 TFDP1 IRF9 COL6A2 PDGFA ESPL1 COL17A1 TLR1 HOXB3 CDC45 PELI1 SHC1 FMNL3 PRKCB RHNO1 CCNA2 NFKBIA IRF1 PPP1R12B RPL29 EIF3A ADAM9 TJP1 DYNLL1 STAG1 EIF4E2 PDGFB RPS5 IFNAR1 MMP2 MYL12B EIF3F HSPG2 INCENP DSN1 RPL22 COL4A6 VCL APC BIRC2 GNB1 COL8A1 CREB1 LOX PDGFRA FGA ANG RHOG DKK2 MYD88 NCSTN NUP98 P4HA1 TRAF3 PLK1 SPTBN2 NF1 CALM1 GAS6
Column: Table1.xlsx-Table_S3-Unnamed_38
Caption: Click here for additional data file

Genes (196): PTPN6 TIAM1 IQGAP1 IRF2 SRC TRAF3 CLDN16 PRKCD DUSP5 TLR4 TFDP1 DYNLL1 VEGFC CFI APBB1IP ANG RASGRP4 NET1 BEX3 TAB2 BUB3 YWHAB PMF1 ALMS1 FGF18 NCAPH SEH1L TXNIP DUSP2 IFI27 POM121 ADAM8 PSME1 ST8SIA4 FRS2 RPL27A RASA3 CDK4 RPL26 SLC7A5 ZFYVE16 GATA3 CNKSR2 STAG1 HAUS2 NFKBIA E2F1 SDC4 NUP205 RELA TJP1 KPNB1 RPL29 PIK3R3 ANAPC1 NFKB2 ITGA11 ACTN4 DNM2 DBF4 TAOK1 EPHA3 PELI1 DUSP7 KIF2C MAPK7 GMIP TLN1 FGR MAPKAPK3 HSPG2 IGF1 AURKB RAP1B CDC42 RBFOX2 SRGAP1 MYD88 DUSP1 SERPING1 RHOJ BAX CREB1 NUP98 DYNC1I2 RPL22 CDC25B COL5A1 CENPF MYL12B MYO9B COL6A1 PRKCB CCNE2 CSF2RA FLRT2 VCL TLR8 MAPKAPK2 RPL23A COL6A3 ITGA5 BTK SYK RPL37A PPIA RASA1 CRK DKK2 ARHGEF3 NEDD4 PPP2CA BIRC2 PDGFB DYRK1A PLEC CD151 MAPRE1 COL4A5 RPL13A MAPK11 UBA52 NCAPG SPTBN1 IRF7 RAD21 TNIP2 RPL28 TLR7 CENPT CKAP5 FGB PIK3R1 POLA1 PPP2R5C HBEGF RASAL3 GNG10 FGG ANAPC2 PSMB10 HAUS4 RPL36A EBI3 KLC1 PIP5K1A NCKAP1L RIGI DIAPH1 IRF1 COL4A1 RHOU ITGA7 PRKCH F2R ARHGEF4 TLR3 FGA MYH9 PFN1 NECTIN2 PRIM1 ADAM17 APC IL2RB ARHGAP8 FN1 CLDN15 CXADR COL17A1 MMP7 IFNLR1 ELMO1 ITGA6 CFB GRB2 IFNAR1 RRAS HCK ADAM10 KRAS ANAPC5 DUSP6 CAMK2D BTC SKA2 ABL1 MCM5 PDGFA CYBB DNM3 PIN1 RPS6 PIK3R6 RPSA CD44
Column: Table1.xlsx-Table_S3-Unnamed_39
Caption: Click here for additional data file

Genes (188): CCNB2 RASGRP4 TLR1 SDC3 TLR2 FZR1 PDS5B CPAP TLR7 APBB1IP RASAL2 SRC RASA3 RPL23A NECTIN1 PABPC1 TLN1 CENPH AAAS GRB2 PRKAB1 ADAM17 PIK3R1 DSN1 ANG PPP2CA PIP5K1A PLEC CD47 ANAPC10 IRF9 PRKCB CACNA1D NUP93 VEGFC PRKCD RACGAP1 DUSP5 TRIM14 TLR3 NRAS IL6ST RPL37A CENPU FCER1G MYD88 BUB3 GNB4 SKA2 DUSP1 COL4A6 PIK3R5 CAMK2D RRAGD NF1 CALM1 NECTIN2 IGF1 SDC4 MAPK11 PDGFB CFH NFKB1 FAU PLCG2 CKAP5 OAS2 CSF2RA MAGED1 PSME1 IQGAP1 PRKAR1A SET SP1 RAP1B APC BEX3 INPP5D SLC7A6 PSMB8 PPP2CB LCP2 COL5A2 IRF7 ST8SIA4 DCN RPS6 RPS27A FRS2 ARHGEF2 RASA1 PDGFRA BIRC2 SPTBN1 NR4A1 STAG1 ITGA6 ITPR3 PFN1 EZH2 PIK3R3 TFDP1 ARHGEF1 GAS6 IFNGR2 CREB1 BTK POM121 NFKBIA PECAM1 EIF4EBP1 CSNK1D PDGFA SPCS3 IFI27 BTC ARPC1B DUSP7 IRF2 RHOC H2BC3 HCK FBLIM1 IFNLR1 EIF3C SYK TNIP2 TRIM33 FGF18 ITGA5 UBA52 CCNE2 MAPKAPK3 NUP205 ANAPC2 LAMB3 DNA2 MYH9 CDK1 EP400 HAUS6 POLE2 PIN1 FGG VCL RASA4 RPL29 COL4A1 AJUBA MAPKAPK2 ACTN4 CDK4 LAMB1 CD151 KIF20A TIAM1 RPSA SCAI TLR4 TUBGCP2 FN1 ITGB3 SOCS3 CENPE NUP98 ARHGEF3 ATP1B3 NUP160 CDH11 COL8A1 CENPF BIRC3 IL17RD RBL1 ETF1 CENPA CTNNB1 SEH1L MYL12A TAB2 TAX1BP3 E2F3 ARHGAP26 RPL27 NRG1 JUP HBEGF CNKSR2
Column: Table1.xlsx-Table_S3-Unnamed_40
Caption: Click here for additional data file

Genes (186): VEGFD ACTN1 PRKAR1B COL6A3 TLR5 PSMB10 TPX2 PLCG2 ANAPC1 CDK2 MMP2 E2F1 CDK1 NRAS MAPK7 NCKAP1L PDGFRA ESPL1 KIF20A HBEGF RRAGD NF1 APC FAU SPINT1 DUSP1 IL20RB COL8A1 SPTBN1 HAUS6 RPS27A ALMS1 NUP98 RBP1 POLA2 HMMR SET CREB1 IRF4 DSG2 POM121 EIF2S1 PIP5K1A TLR4 KIF18A ITPR3 BEX3 MAPK11 GMIP CRK AJUBA EIF3A SRF CLDN16 CCNA2 CLASP1 FGG PDGFB CDCA5 FGA PDGFA PRKCD ELMO2 ARHGAP25 PFN1 SATB1 NCAPH BCL2 PECAM1 MYL12B CD44 PIK3R6 CCNE2 AURKB KCNMB1 INCENP SDC3 PLXNB1 PSME1 TAB2 KIF2C ARHGEF4 RPL14 BTK NUP54 RPL28 MAPKAPK3 CSNK1D RPSA SYK AGRN PLEC FRS2 CCNE1 DDOST NUP160 RASAL2 NFKB2 NFKBIA PDGFD MYO1C JUP FBLIM1 ARPC1A SKAP2 CLDN19 RASGRP4 SRC IL17RD STARD13 RPL23A ARHGEF9 SDC4 IRF7 GRB2 CDK4 SPHK1 RPL26 RPS29 SPTBN2 NRG1 EIF3F RASA1 MCM6 CNKSR2 RASAL3 CAV1 SELP CKAP5 DUSP8 IGF1 EVL TNIP2 PTPN6 MYD88 EZR CD47 PIK3CD SKA2 MAP3K11 TLN1 PPIA MAPRE1 ANAPC4 PIK3R1 FGF18 P4HA2 MAGED1 MYL12A ADAM10 DSN1 MAPKAPK2 TRIM14 VCL MMP12 CAMK2D ABL1 COL4A5 HSPG2 RPL10 ACTN4 MYL9 PPP2CB INPP5D VEGFC LYN RCC2 RASA4 SEH1L BAX DHX9 TLR1 RHOQ TLR3 RPL29 UBA52 EPHA2 BIRC3 ITGA5 ITGA7 RAP1B APBB1IP RASA3 IQGAP1 TLR9 NFKB1
Column: Table1.xlsx-Table_S3-Unnamed_41
Caption: Click here for additional data file

Genes (170): FN1 HAUS5 IGFBP7 ARHGEF2 SELP DSN1 ARHGEF4 NUP98 RPL28 ELMO1 IRF7 EIF4E2 NCAPD2 RPL27A CSNK1E RPL29 CFI MAPKAPK3 SHC1 CFB ARHGAP22 NF1 MAPRE1 PDGFB CRK PPP1R12B RASA4 PTPN2 YWHAB COL8A1 VASP NFKB2 TLR9 XIAP WEE1 BUB3 COL6A2 ARHGEF6 RHOC FGF17 FGG ARHGEF1 HMMR CDT1 CD47 VIM NRG1 SYK TYK2 CREB1 ADAM10 ARPC2 TLR8 ANAPC1 DKK2 FYN CLASP2 CENPH RASA3 PRKCB CDK4 RPL23A TNIP2 TLR4 IRF8 EEF1G RPS29 CDCA5 GFRA2 FLRT2 TMX3 KIF2A SATB1 POLD3 SDCCAG8 BIRC2 TRAF3 MIS12 GNG10 SEH1L CNKSR1 CSF2RA RCC2 CD44 ANAPC2 BRIP1 CTNNB1 UBA52 PIK3R5 PLCG2 NECTIN2 IGF1 CCNB1 RPL12 EIF2S1 RAP1B MAPK11 IL17RD COL4A5 TGFB2 ACTN4 RASA1 MYO9A ALMS1 PRKCD ABL1 PSMB10 CAMK2B PRKAR1A MAPKAPK2 FRS2 SRC LIMS1 SDC3 APBB1IP ADAM17 SPTBN1 TRIM35 RPS3 TLR5 PSME1 RASAL3 VCL TPX2 ITGA6 MYD88 PPP2R5C MYL9 RASAL2 PDGFA NCSTN CENPF EP400 TAOK1 MCM2 PIP5K1A PIK3R3 ARRB1 CALM1 TLN1 SKA2 NDE1 INPP5D IQGAP1 DUSP8 SEMA7A RRAGC IRF1 BIRC3 HBEGF CDK1 GRB2 MYL12B CFTR GAS6 MAGED1 FGA KRAS PLEC CAMK2D TIA1 LYN DAAM1 RHOU ARHGAP1 NCKAP1L RALGDS RHOA ANAPC10 DCN
Column: Table1.xlsx-Table_S3-Unnamed_42
Caption: Click here for additional data file

Genes (182): SOCS3 MAGED1 ARRB2 DIAPH3 CALM1 PPP2CA PELI1 CALU EIF2S1 GNB5 PLEC ITGA9 RRAGC TMX3 XIAP AGRN CSF2RA CREBBP MCM3 PDGFD CCNB2 PIK3R1 PIK3R6 TLR4 AFDN SELP ANAPC2 PFN1 RRAS COL6A1 CD48 PPP2R5C IGF1 CNKSR1 SATB1 IRF2 E2F3 RPL10 ARPC3 TLR9 LTBP2 NUP98 SHC1 TNIP2 E2F1 NRG1 EFNA5 IL6ST MAP3K11 RRAGD PPIA DYNC1I2 RASAL3 CENPF TRAF3 FRS2 ADAM8 RASAL2 F2R DUSP8 RACGAP1 IQGAP1 ARHGEF6 POLD4 CDK1 CD44 PRKCD NR4A1 PDS5B PDGFB IRF7 RHOA RPS29 NCSTN STX1A FN1 ANAPC1 CDKN2B CFD PMF1 WASF1 GRB2 RASA3 PLK1 SKA2 LYN ORC6 JAM2 CDK2 DVL2 RPL28 CREB1 MAPKAPK2 FGF18 EGR1 PRKAR1B MID1 H2AC20 CAMK2B VCL TLN1 RPL11 PDGFA EIF4E2 ANAPC4 PRKAR1A FGF17 AURKA COL6A3 GTF2F1 TUBGCP5 CENPT ACTN1 ARHGAP29 MYD88 CD244 MAPRE1 PIK3R3 FYN EIF4H DUSP6 RASA4 DSG2 POLE2 BIRC2 TLR2 PLXNB1 ARHGAP25 PSMB10 NF1 PSME1 CSNK1E PSAP ARHGEF2 SRGAP2 CENPO BCL2 BEX3 TLR3 ABI2 ARHGAP17 CYBB CCNE2 RPL37A RPL27A RHOB TLR7 HBEGF ITGA5 ITGA6 MYH11 UBA52 TRIM14 SYK IL17RD RAD21 VEGFD PLCG2 NCAPH NCAPG RASGRP4 MMP12 EIF3C LAMB1 MMP14 RASA1 DSN1 NECTIN1 MAD1L1 PIP5K1A CRK ARHGEF1 INCENP EBI3 MAPKAPK3 SPTBN1 RBP1 CAMK2D CDCA5 VASP TGFB1 ITGB3
Column: Table1.xlsx-Table_S3-Unnamed_43
Caption: Click here for additional data file

Genes (175): PLCG2 MYO9A TLR3 MCM4 RPL37A XIAP TUBGCP3 FGF18 CD151 RPL36A CAMK2B DHX9 VAV1 RBP1 RASA1 RASAL2 PDGFA SCAI SATB1 DUSP16 PLEC ARHGAP15 TLR9 TNFSF15 IQGAP1 PRKAR1A TERT POM121 INPP5D RRAGD RALB CTNNB1 CDK4 ARPC4 IL17RD TLR8 NDC80 DYNLL1 KIF2C CD63 RPL27 TNIP2 ITGA6 IRF7 PDGFB RPS29 RPL27A CENPA EFNA4 MAPKAPK2 MAGED1 TAB2 EPHA3 TGFB3 WASF2 CREBBP SSR1 RACGAP1 NCKAP1L PTPN6 LTBP2 FBN1 DSN1 PMF1 IRF8 ARHGEF3 NRG1 VIM CCNB2 CDKN2C DUSP8 EIF3D NUP160 MAP3K11 CD44 S100A10 FRS2 KCNMB1 RHOQ LTBP3 RASGRP4 ATP1B3 CALU RASA3 RASA4 PIK3R5 ANAPC2 ANG COL5A2 JAM2 ARHGEF6 DUSP6 NUP93 PIP5K1A TRAF3 RAP1B MAPRE1 RBBP7 KPNB1 CAMK2D CDK2 BTC CENPU TLN1 SELP IGFBP7 TAOK1 RASAL3 MCM3 NUP98 ELMO2 HBEGF JUN ARHGEF2 RPL10 PIK3R1 NCAPG BMP1 TMX3 ANAPC5 SPTBN1 COL17A1 AGO4 PSME1 PSMB10 UBA52 BIRC3 FZR1 FGG PELI1 RRAS HSPB1 TUBGCP2 EIF4E2 FAU LYN AKAP13 PECAM1 CD47 E2F1 NR4A1 ANAPC1 IL2RG RAD21 AURKB FMNL2 MAML3 ANAPC4 BUB3 PDS5B AJUBA ADD1 VCL HNRNPM MAPKAPK3 YWHAB PRKCD NF1 ADAM17 JUP F2R CTTN HSPG2 ST8SIA4 SPINT1 SHC1 CALM1 CFH SRGAP2 ABI1 FN1 RPL12 THBS1 BIRC2 FYB1
Column: Table1.xlsx-Table_S3-Unnamed_44
Caption: Click here for additional data file

Genes (176): LTBP3 IRF7 RPL26 CKAP5 PIK3R3 MCM4 SMC1A KRAS NUP98 RAP1B FN1 VCL BCL10 TMX3 CAMK2D TAB2 TNFSF12 RPS27A RHPN2 FGD2 INPP5D CNKSR2 JUN IQGAP1 IL2RG BIRC2 BLM ANAPC4 IL20RB DCTN1 PSMB10 RRM2 SPTBN2 RAD21 RBBP7 BTK LTBP2 RPL29 CCNB2 ACTN4 FBLIM1 PSME1 CD74 CDK1 CDC42EP2 ORC6 AGRN INCENP EPHA2 MMP14 HBEGF BCL2L11 CENPA CAMK2B FGG RPL10 GNB5 TLN1 MCM5 SPTBN1 AAAS ITGB3 ANAPC2 TLR8 AGO1 CENPH MAPK3 CSF2RA PECAM1 ARHGEF6 PIP5K1A MAD2L1 CLASP1 PSAP EIF3A FGFR1 TRIM14 ST8SIA4 ARHGEF4 IFI27 EGR2 ADD1 RPL12 DUSP6 CCNB1 PABPC1 CACNA1D LYN CAV1 BIRC3 SKA2 RPL37A MYH10 NCAPD2 CD44 NR4A1 TLR5 SERPING1 NF1 ARRB1 FGF17 CFTR ARPC5 SRC RPS15A PDGFB SDCCAG8 CENPE NGF PLEC CALU MYD88 TLR3 DAAM1 RASA4 BUB3 ITGA5 RPL27A TLR9 NRG1 IL17RD TANK IRF9 MAPKAPK2 XIAP MCPH1 MMP19 PRKAA1 ITGA9 DSG2 ARHGAP15 LIF RASA1 TNIP2 ARHGAP23 DUSP8 VAV1 NID1 TLR4 TLR7 DHX9 SPRED3 VEGFD E2F4 AFDN PDGFA FGF18 RASA3 MAML3 MAPRE1 XPO1 UBE2C PPP2CB COL4A6 CD151 RPL18 CDK2 CTNNA1 YWHAB ELMO1 RCC2 ANAPC1 SHC1 NUP160 KPNB1 PTPN6 CFD ABL1 DCN RPL11 CLDN16 RTN4 RASAL3 RASAL2 CRABP2 PIK3R1
Column: Table1.xlsx-Table_S3-Unnamed_45
Caption: Click here for additional data file

Genes (173): ARHGEF6 LIMS1 CFI HNRNPF APBB1IP CKAP5 CEP70 ARHGEF1 TUBGCP3 PLCG2 MAPKAPK2 CD63 ARHGAP26 RPL11 C3 LMNA CLASP1 PSAP PPP2CB TLR7 CAMK2B NID1 BTK PABPC1 CD47 DVL3 RASGRP4 SHC1 COL4A5 PSME1 CD44 PSMB10 PROCR AURKB PDGFB ARHGAP22 NUP160 IL2RG FBLIM1 ADD1 SDC4 RHOA RASAL3 PDE3B IFNAR1 SCAI RRAGD BIRC2 CRK NUP98 MMP12 OAS2 CDC42EP2 CNKSR2 IGF1 HBEGF CTBP2 SRGAP2 RPL36A PIK3R3 RPL12 ROCK2 IL7R EGR2 FLNA KIF2C PRKAA1 SERPING1 PIP5K1A CREBBP VCL RAP1B NDE1 PELI1 SPTBN1 IL17RD GSK3B RCC2 CCNB1 TLR3 CDK1 CD74 RASA1 PRKAR1A ARHGAP17 PMF1 ADAM8 CDC7 BMP1 BIRC3 FAU TAB2 ARRB2 FBN1 NRG1 KIF18A LYN TLR9 TGFB2 ITGB3 IFNLR1 PPP2R5C SPTBN2 CD9 RPL14 SEH1L PPP3R1 KIF20A UBA52 IQGAP1 C2 SDCCAG8 IRF8 DOCK1 ARHGAP23 RASA4 RELA NCKAP1L CLASP2 TIA1 KPNB1 DSN1 HMMR MCM5 POM121 FGF18 NRP1 PDGFA LTBP3 RPS27A IL6ST FYB1 CALU RHOB GTF2F1 PPIL2 TLR2 TLR5 MAPK3 DNA2 ANAPC2 FBLN2 SRC FN1 RASAL2 RAD21 DUSP6 MYL9 IRF9 VIM NR4A1 CSF2RA YWHAB RHOG CAMK2D NECTIN2 INPP5D VAV1 THBS1 RPL37A NUF2 KLC1 NCAPH TNFSF13 SPRED1 INCENP PECAM1 ALMS1 CEP192 NF1 PIK3R1 DUSP8 CDCA5
Column: Table1.xlsx-Table_S3-Unnamed_46
Caption: Click here for additional data file

Genes (159): NUP93 CNKSR2 POM121 DUSP10 CENPT NUP54 POLD1 DHX36 IFNAR1 PSME1 VAV1 PLCG2 SPTBN2 PLA2G4A RRAGD IRF7 CRK NECTIN1 MYL12B RASA1 E2F1 CAMK2B NFKB1 PSMB10 PRKAR1B TLR8 CDC42 ADAM17 ITGB3 NUP98 PABPC1 RTN4 TLN1 BCL2L11 FN1 DUSP6 STAG1 RAP1B ITGA9 GATA6 SRC NET1 ADD1 COL8A1 BTK PDGFB FYN RASAL2 TLR4 PPP2R5C MNAT1 ANGPT2 ARHGAP25 NR2F2 HBEGF VEGFD IQGAP3 DHX9 CAMK2D TGFB1 MCM6 MAP4K4 SKA2 NR4A1 CENPO RPL29 TGFB2 MYO10 ARHGEF2 RCC2 VCL IRF4 CD9 FBLN2 NCAPH PLK1 TMX3 IL2RG SELP RHOB RPL36A RPL11 DSN1 DUSP8 PDGFA LIN9 SDC3 MYH10 KIF20A ANAPC10 EIF4B NF1 IRF9 EIF3F RASAL3 TAOK1 PIK3R1 NRP2 CDKN2D MYD88 PECAM1 CEP192 CDKN1A NID1 PPP2CB MYH9 IQGAP1 S100A10 CTNNA1 CSF2RA PLEC ITPR3 ELMO2 CCNB1 HMMR NCSTN C3 TLR2 TAB2 FGF18 BIRC2 PSAP SPTBN1 SERPING1 SLC16A1 RASGRP4 NCKAP1L CLASP2 CDK1 MCM3 PDE2A RBP1 CNKSR1 PSMB8 RALGDS CTBP2 PIK3R3 TPR EZH2 LYN ARHGAP15 APBB1IP ADAM9 CDCA5 IL17RD HAUS8 MAPK3 CEP78 GRB2 DUSP16 PDE3B CD44 MAML3 RALB TLR3 RPS15A ARRB1 RAC2 RPS3
Column: Table1.xlsx-Table_S3-Unnamed_47
Caption: Click here for additional data file

Genes (161): ANAPC10 SPTBN2 FGFR1 CEP78 SERPING1 PLK4 HSPB1 DUSP8 RALB MCM4 HBEGF SHC1 TJP2 EIF2AK2 PRKAR1B RPL18 NDC80 PSMB10 CAMK2D PPIL2 APBB1IP RPL28 NFKB2 RAC1 SRGAP2 PHC2 PDGFB BLNK CENPT FAU PLK1 UNC93B1 AFDN RAP1B DOCK1 FBN1 NF1 MNAT1 PMF1 DHX36 GNB2 PIK3R3 NUP155 EGFR YWHAB TAB2 PSME1 PMAIP1 PPP1R12B LIMK1 RPL36A LMNA RSU1 MAPKAPK2 RPL14 PRKAR1A IL6ST TGFB1 CAV1 MYL9 RHOA PLCG2 ARRB1 TLR3 BIRC2 RNF168 RPL19 CENPA CDT1 CD9 VAV1 HNRNPM NR4A1 FBLN2 GRB2 AGAP2 PPP3R1 CD244 KPNB1 MMP19 NCAPH LYN PCBP2 NUP98 PSMB9 RASA3 ARHGAP30 ARHGAP23 NET1 PXN NID2 SKA2 UBA52 RAPGEF1 IL2RG FLNA MYD88 VASP PIP5K1A L1CAM BCL10 CSF1R CENPU H2BC3 FERMT2 CSF2RA PTPN2 MMP14 SPRED3 FGD1 COL6A3 TLR8 PPP2CA BCL2L11 POLD2 IQGAP1 RPS15A NR2F2 TGFB3 IRF1 E2F1 DHX9 PFN1 IFNAR1 RPL29 TLR9 TAX1BP3 CEP192 ACTN4 CNKSR2 PRKAA1 CENPF IL17RD RACGAP1 ITPR3 RASGRP4 SCAI PDGFA CACNA1C MAP4K4 MIS12 ADAM17 KLRD1 RAD21 ARRB2 RASAL2 RNASEL FN1 CENPO MYH9 SERPINH1 TLN1 WAS BIRC3 TLR7 AGO4 SPTBN1 KIF2C PELI1 MAPRE1 THBS1
Column: Table1.xlsx-Table_S3-Unnamed_48
Caption: Click here for additional data file

Genes (153): EZH2 BRIP1 AGO1 PSME1 AURKB TANK RPS27A UBE2C AJUBA RASAL3 RALGDS PRKAR1B PDGFA RHOJ CENPE FLNC RAP1B FGF18 MCM5 CDKN2D CREBBP ZFPM2 BCL2L1 TFDP1 EIF3C AGO4 ARRB1 RPL14 AURKA CHN1 PLK4 LMNA CDKN2B NUP98 PCBP2 NUP160 MAPRE1 TLR2 EIF4EBP1 LTBP4 IRF2 NET1 FGD2 PRKAR1A KIF2C SERPING1 NCSTN ITGA6 TGFB3 CNKSR2 TAB2 PSMB8 LIF DUSP16 NRAS RASA4 PLCG2 SDCBP CALM1 PSMB10 POLA1 EVL PLEC EGFR TLR7 CD14 MYD88 CDC42 POM121 RCC2 E2F1 NID2 EGR1 ADAMTS16 CSF2RA GNAQ GSK3B RASGRP4 TGFB2 BIRC3 TLR8 DUSP6 CLSPN PIP5K1A NCAPH SP100 NEDD4L ECT2 ANGPT2 BUB3 ARHGAP30 IQGAP1 PRKAA1 RPL41 BMP1 ADAM8 FYN ITGB3 COL4A2 BCL2L11 APBB1IP JAK2 DNM2 PIK3R3 ARPC4 RPS3 SHC1 CD9 ARRB2 EIF3F IGF1 PDGFB EIF4E2 TLN1 IL6ST BIRC2 MCM2 JUN RASA3 TLR3 GAB2 FYB1 CENPH CAMK2D PSAP CAMK2B NR4A1 RPS15A C2 TLR9 PIK3CD DUSP8 GRB2 JUP PIK3R1 IFNLR1 KLRD1 MAD2L1 ST8SIA2 MED13L UBA52 VAV3 RASAL2 CEP70 CEP192 SPRED1 CDT1 CENPU TLR4 PDS5B HBEGF VCL FN1
Column: Table1.xlsx-Table_S3-Unnamed_49
Caption: Click here for additional data file

Genes (150): RPL23A BIRC3 CENPE RHOA NRP1 CD14 PLCG2 BST2 SEH1L RBL1 AGO4 IQGAP1 MAPK3 DSN1 RASA3 RASGRP4 ARHGAP22 TNFSF15 RHOG SRC FGF18 MYH10 TPR PFN1 TGFB1 AAAS KIF18A UBE2C MAML3 PLEC PRKAR1A PIK3R1 PDGFB PSMB10 RNASEL NCSTN PDGFA ADAM15 DIAPH1 MAP3K11 SPTBN1 CRK PIK3R3 CTNNA1 PIP5K1A RASAL3 MYL12B ARRB2 EVL SRGAP2 RASAL2 PMF1 CDT1 LMNA CBX6 GNB1 PLK1 NDE1 IRF7 ADAMTS16 FN1 MYD88 IL2RG RHOU L1CAM AJUBA HOXD3 RAP1B THBS1 PDE2A DUSP6 ZFPM1 APBB1IP RAPGEF1 PMAIP1 SKA2 NF1 RELA PHC2 TLN1 CAMK2D AGO1 PTEN RPL19 C3 RPL29 FGFR1 SPRED3 JAK3 XPO1 ARHGEF6 IFNLR1 EIF3D CDKN1A UBA52 BUB3 DNA2 VCL COL4A2 RPL14 DUSP16 NUP160 RHOJ EIF4H RPL10 TLR3 CD44 PCDH7 MYL12A UBA7 HSPB1 ANAPC1 CAV1 IGF1 PPP2CB CENPI DHX9 PPP2CA TLR4 RPL18 RPS3 NR4A1 CLASP1 MYO9B ECT2 HBEGF CDKN2C ERBB4 MCM6 NRAS RSU1 TLR5 NUP98 EFNA5 ARPC5 VAV1 FLNA ADAM17 RASA1 POLA2 BCL2L11 E2F3 TLR7 KLC1 TYROBP CCNB2 CALM1 CNKSR2 PIK3CD RCC2
Column: Table1.xlsx-Table_S3-Unnamed_50
Caption: Click here for additional data file

Genes (151): TERT PPP2CA FN1 CSF2RA ARHGEF7 EIF3A FGFR1 ARHGEF4 CD40 YWHAB RPL12 RASA3 NOD1 EIF2S1 HIF1A JUN PPP2CB SELP IQGAP1 VCL ESPL1 FGF18 CALU FGD3 SRGAP1 DHX36 DSN1 NCAPH2 SPTAN1 RRM2 FLNC ARHGAP30 CAMK2B ARPC5 GSK3B PTAFR PRKAR1A EIF4H TLR5 TGFB3 BCL2L1 EBI3 SPTBN1 PIK3R1 TGFB2 PDGFB RCC2 CTBP2 L1CAM BAK1 PIK3CD MYL9 NRP2 TLR4 E2F1 TAOK1 SHC1 NCAM1 SPTBN2 HNRNPH1 GMIP PPP3R1 SPRED1 RPS3 SRC DUSP10 INPP5D HBEGF APBB1IP FBLN1 CDKN2B TNFSF12 SKA2 RPL18 PSAP TLR2 NCSTN NDC80 IL18BP TJP2 GRB2 BIRC2 PDGFA CEP192 MMP19 LIMS1 VAV1 ERBB4 SERPINH1 MYL12B CLASP2 RAP1B ZFPM1 NUP98 NF1 NFKB1 MCM6 MYD88 GINS2 MNAT1 PLK1 SPRED3 WEE1 CENPA ECT2 KIF18A AFDN VCAM1 ARRB1 RRAS NDE1 BIRC3 CENPO CCNB2 EIF3C ANAPC2 CEP78 AGO1 RPS27A CLSPN RASAL3 RPL41 TRIM14 GNG11 KPNB1 VASP FLNA UBA52 PSMB10 TYROBP NRAS RASAL2 PSME1 PRKAR1B NEK6 MYL12A EZH2 CAMK2D DYNC1I2 RASA4 HSPA5 NCKAP1L CNKSR2 PIP5K1A TLN1 CRK STAG1 EFNA4 HNRNPF ARPC4 IL2RG
Column: Table1.xlsx-Table_S3-Unnamed_51
Caption: Click here for additional data file

Genes (143): CDC42 MAD2L1 FN1 ITGB3 SERPINH1 AGO1 MAPK7 DVL2 RHOB EIF4H CTBP2 ARRB2 PIK3R3 CCNB1 CSK RASA1 FYB1 TNFSF13 IQGAP1 FGF18 SELL PMAIP1 RPA2 SPCS3 UBA52 L1CAM EHD2 RPL18 NF1 CENPT BIRC3 ERBB4 GINS3 PPP2CB MNAT1 CAMK2B DHX9 BIRC2 GRB2 RHOU RPL19 TGFB3 IRF8 IL2RG CLASP1 PLK1 CDK1 RASAL3 TLN1 NUP160 FYN EEF2K IGF1 RCC2 RPS27A PRKAR1A DIAPH3 IKBKB SRGAP1 NCAM1 MAP3K1 RPL11 VCL PLK4 DSN1 LTBP2 CD14 CRK RHOC PCDH7 BCL10 STAG1 CDKN1A DUSP10 TGFB1 SMARCA5 TANK ST8SIA4 EGFR YWHAB VEGFC TLR3 APBB1IP RASAL2 CBX6 CAMK2D DIAPH1 SDCCAG8 HELZ2 GNB5 KIF2A ADAM8 SET MYO1C CSF2RA CCNB2 NRAS SSR1 RALGDS CDK6 FLNA RHOQ PLCG2 CENPF CDKN2C NFKB2 MYD88 SPRED1 NDE1 RARG RAD21 MYL12B JAK1 SELP PDGFA POM121 HBEGF NCKAP1L RASA3 PRKAR1B CNKSR2 SAMHD1 EDA2R SPTBN1 RAP1B C3 UBA7 ARHGAP22 C7 NDC80 TAB2 EIF3D IRF9 NRP1 TGFB2 GSK3B SCAI KIRREL1 ARPC5 COL4A1 PDGFB RPL23A PFN1
Column: Table1.xlsx-Table_S3-Unnamed_52
Caption: Click here for additional data file

Genes (143): CENPM FYN NF1 NCAM1 SET CEP78 LGALS3BP FGB RSU1 CSK NUP155 NUP153 TLR4 NDC80 VASP STARD13 NRP2 CENPH IL2RG GINS4 PPP2CB NUP54 GRB2 PRKAR1A FMNL3 CD44 BIRC3 PRKAA1 RARRES2 CRK PLXNA1 C2 KIF18A RASAL2 PDGFB GATA6 DYNC1H1 CDKN2B TYROBP UBA52 IGF1 CALU NR4A1 LTBP3 PIK3R1 CALM1 PTAFR DSN1 EIF3M UNC93B1 ADAM12 PARD6B RASA4 PTEN TGFB2 PLCG2 TERT RASAL3 EIF4B SPTBN1 RPL36A RNF216 RAC1 CDKN1A EEF2 EGFR ITGB3 CDK4 ANAPC10 SHC1 SH3KBP1 MAPRE1 RHOD PAK2 HBEGF GNB2 NUP160 CDC7 DUSP10 RASGRP4 CCNB1 LY86 JUP RPS27 TLN1 YWHAB FGF18 L1CAM NCSTN ERBB4 RACGAP1 RPS29 ARPC1B MCM2 NFKB1 MAPKAPK3 IFNAR1 COL6A2 TUBGCP2 SPRED3 PLK1 SPTBN2 KLRD1 SELP ARHGEF2 CEP70 COL4A1 CENPU CSF2RA EEF2K ZWINT RELA RPL41 BAK1 EIF3A RPL18 IL18BP RASA3 ARPC2 APBB1IP HELZ2 HNRNPH1 FN1 TLR2 NCK2 CLASP2 CAMK2B CLSPN NRAS PDGFA PSME1 VCL BUB3 IQGAP1 CENPF HSPA5 PLEC DUSP16 UBE2C TLR3 RPS27A CD14 TGFB1
Column: Table1.xlsx-Table_S3-Unnamed_53
Caption: Click here for additional data file

Paper: PMC9893022 (part 2 of 7)
